Gene lists read by software from the paper's tables and supplementary files (Rummagene). Names were converted to human gene symbols, whatever the organism studied; row order is not kept.

Genes (1346): CEP164, PTGER2, KRTAP2-1, CPNE3, ZNF217, ACAN, TTC39C, CALHM2, APLP2, NEIL3, MSN, CSTB, NCAPD2, HPS4, STAG1, ECE1, TMEM39B, SRC, SKA1, MAPK3, PRRX2, CBX6, EMP3, KRABD1, PTPN9, WDHD1, UHRF1, ZGRF1, FUCA2, MASP1, DIAPH3, TFRC, CHRAC1, RARG, TAGLN2, SKA3, CAMKK2, MYDGF, NAAA, MT1H, IL7R, CTSL, DUSP1, ALDH2, MYOF, HTR1F, UTP20, TMEM43, CD151, APOBEC3D, NR2C2AP, APOBEC3G, TMEM185B, SNRPG, PLK1, NUDCD3, BEND7, RAD51, PHLPP1, ENG, ANKRD29, RFWD3, GINM1, CDH6, H4C13, H3C2, EIF3B, VIM, FANCB, CERK, DOT1L, BLM, METRNL, LTO1, PRIM1, IFRD1, THOC3, LPCAT1, SAT1, DBF4, ARMC1, ADM, ELN, KCTD3, SHISA5, G6PD, PRR16, YWHAH, SH3RF1, PAMR1, PTMS, HSD3B7, RB1, PAK4, EXT1, GRAMD1C, CLIC1, C2CD5, SPEF2, UNC93B1, BCAP29, S100A4, MAPK8, DHFR, FAM76B, FAM110A, YAP1, H4C2, FXYD5, CCL28, SMURF1, CAV1, PHGDH, FAM111B, CMTM6, MET, ZNF502, GBA1, TM9SF1, NUP37, NGF, PRPS2, STING1, CNTROB, MICB, ERCC6L, WASHC5, PANK2, PCID2, SP100, PTGS1, LRRC8A, CALM2, UGGT1, RAB13, CDC42EP4, PSIP1, MCM4, LRRC8D, MYBL1, ADCY9, STPG1, TRIM59, UTP25, CARNMT1, TVP23B, KIFC1, DUT, SPDL1, FITM2, ERLIN1, VPS4A, ARCN1, AP1S1, IFI16, MYO1C, GLUD2, TRMU, HEATR6, CENPK, KIF18A, SERINC3, TPGS2, S1PR1, NPTN, TPX2, CTBP2, NME4, DTL, BNIP3L, GINS2, SEH1L, WDR76, CDK1, TGFBI, NFASC, ATP8B1, STK17A, TJP1, ARHGAP21, PLCXD1, RHNO1, GGH, LGALS8, IRS2, PIK3C2A, UGGT2, KXD1, SH3BGRL3, NLRP1, CARS1, KLF6, MELK, ABI1, WDSUB1, FIGNL1, NHEJ1, TGFB1, THOC5, INCENP, SSH1, CASP4, TMSB10, RAP1A, ERCC2, TCF19, MLKL, KIF20A, AP2A1, TYRO3, YWHAB, SGSH, GMNN, AP1M1, PSMB3, TMEM18, RHOG, HMGA2, EXOSC9, SNAI1, ATR, PIGB, YIPF5, DDIAS, PTTG1, MCM6, VPS13A, TMOD2, CDIPT, CDCA8, CPM, H2AC4, MCM2, CPAP, RELA, MT1A, PSMG2, SMC3, RAD51AP1, RETREG2, VOPP1, MYO9B, ERGIC1, CDCA7L, FH, KHDC1, DIMT1, PRKAA1, SNX12, NUDT21, KAT6B, GNB4, ADSS2, SLC35C1, NECAP2, SRPK1, ARID5B, RAB11B, NELFB, NPR3, CASP2, SLC7A1, PGAP4, LMNA, WDR1, PMM1, H3C3, IKBKB, FEN1, SQSTM1, TMOD3, RFX8, ARHGEF26, SRSF9, FAF1, EXT2, RP2, TTC31, TUBB, TRPC4, DCTD, KRT34, MAGI1, RCAN3, KIF2C, ARPC5, NECTIN3, RAB3B, NUP155, SLC67A1, KIF4A, IFT25, ACER3, VASN, H2BC17, BCL10, ATAD2, AGTRAP, H2AC12, ARHGAP31, GALNT2, DCAF4, TCIRG1, RAD18, CENPI, CCDC18, SIN3A, SLC25A1, CKAP2, URGCP, MAGOH, SHCBP1, ETS1, SCFD2, ERH, ATF6B, H2AC13, TRIP10, GNB5, ATOH8, SLC1A1, ADAM15, NLN, METTL26, FAM20C, DHX15, RBM3, DNMT1, MGST1, RAD54L, GLIPR1, DRAP1, XRCC3, TAF1B, SGO1, TWF1, CD109, CEMIP, ANKLE2, ME2, CCNB1, FHL2, FLNA, MT1M, SRD5A1, NRM, VRK2, CUX1, GCNT1, MTHFD2, ATL3, ZFPL1, LY6K, NASP, KNTC1, DNAJC1, ORC1, FOXJ2, RDH13, RNPEP, NUP88, LTBR, NUP50, HSD17B11, PPP1R11, TACC3, POP1, PRKDC, AURKB, CCDC82, RHOC, TRIB3, CDK2, CENPQ, TRIP13, BRCA1, FMN1, TGOLN2, LIX1L, QTRT2, CBR3, DOCK7, NIBAN2, CORO1B, CUL4B, MPV17, MMS22L, SMC1A, MTFR2, ANAPC1, FBL, CYP1B1, MNS1, SMURF2, SYT11, ECT2, H2BC18, HJURP, NRSN2, PRXL2C, ITPR3, TTK, AIDA, PSRC1, NPDC1, CENPM, BTBD2, H2AZ1, CHAF1A, WDR48, H1-4, RAB34, CEP152, PARVB, GREM2, SLC33A1, PHF11, CDC20, TRPV4, FAM91A1, NDOR1, BCAR3, CDKN2C, SLC38A2, MAP2K3, SCRN1, SCG5, AXL, VRK3, WDR54, SNX6, GPCPD1, MINK1, EXOSC8, TCF20, RHBDL2, JOSD1, PDCL, HROB, MEIS3, H1-5, DGUOK, H4C11, EBPL, DCBLD2, POLQ, RAB8A, SLC9A5, TNFRSF12A, MCM7, GNG11, TBPL1, SMPD4, H2BC9, ATIC, POLR1H, PLIN2, ATP10A, GSTO1, NR3C1, SPTLC2, CAD, TXN, DDHD2, MAP1B, DDR2, CPT1A, SPCS2, KIF3C, MYD88, UBR5, ME1, CLN6, MRM2, MAP3K3, MIS18A, EIF3I, PGAP2, CLMP, ELL2, GPAM, STK35, CBR1, DCBLD1, ESCO2, GNAI2, CYP20A1, HMOX1, SLC35F2, YPEL3, SMC4, ID3, TIPARP, DTD1, PSG5, UAP1, C11orf68, SLC1A5, SLC39A3, SAP130, TNFRSF1A, MT1E, H3C7, MZT2B, TAF6, TFDP1, RASA3, ASPM, DBF4B, PRTFDC1, MOB3A, DDX39A, ZW10, MASTL, DSN1, TBL1X, HK2, PSG7, SEC22C, GTSE1, PHIP, SLC37A4, LRRC59, EXO1, SURF4, MTDH, NFIC, SSRP1, DEPDC1, ALCAM, IRAK4, FOXM1, PLP2, PLPP4, CYB5R2, MYOCD, TK1, SUCLG2, ATAD5, CIART, RELL2, ADAMTS6, ORMDL2, FAIM, SBF2, NDRG3, NIBAN1, H2AX, SLC9D1, EPG5, PPP4C, IER2, AIP, KCNAB2, METTL9, ASL, MKI67, RIPK1, ANP32B, SAAL1, GPD2, RNASEH2A, HACE1, FOSL1, SNRPA, NABP1, CTSZ, PPT1, RPP21, SMAP2, RFC3, ZNF215, GSTO2, PDK1, SF3B4, NABP2, PTMA, KIF20B, TTLL12, DOCK5, FEZ1, APBB1, NFIL3, TOE1, TRAPPC4, TSPO, SH2D4A, ADAM9, SLC7A5, NQO1, HNRNPH1, AHNAK, ZBTB21, SNRPF, ITPK1, H2AC14, CEPT1, AP2S1, CENPB, ARHGAP18, SLC20A1, PHF13, ID2, H4C1, SGO2, FKBP2, VEGFA, CTCFL, ANXA1, PFN1, HELLS, ERP29, TLE5, PERP, GADD45B, CDC45, TPCN2, IFT57, SLC25A43, DKK1, ASF1B, CAP1, ZCCHC17, BORA, TM4SF1, HIPK2, VKORC1L1, KRT7, DBNDD2, MGLL, MTX1, LARP4B, ARHGDIA, DFFA, KRAS, H2AC8, HMGB2, CKAP4, PDK4, MANBAL, FKTN, PRC1, PITPNC1, FBXO33, H3C8, YIF1B, SWAP70, EIF2AK4, ADGRL4, DNPEP, SRGN, CCDC77, DCLRE1B, KIF23, NEK2, NIPSNAP1, HAS2, ZWINT, ATP2B4, GNPDA2, COQ2, RBM42, AFG2A, MANEA, CEBPB, UBE2C, CORO1C, CENPE, SLC35D2, MANSC1, LRRC40, MICAL2, SMIM10, NIPAL3, HIP1, PHACTR2, H2BC11, CAPN5, TKT, HMGN2, IGFBP4, TIMELESS, SYDE1, MFSD1, CHD1L, CEP20, DPYD, BUB1B, RNF26, AGPAT2, MAD2L2, GINS1, MTMR6, HMMR, ARHGEF35, PDE8A, WDR11, MYC, IKBIP, GNG12, IGFBP6, PYCARD, PPFIBP1, SQOR, RMI1, SNX14, SESTD1, SMAD7, HP1BP3, GNPNAT1, RAB35, PTBP2, GAK, SPRYD3, PROCR, KLF11, MBD2, CAST, DLST, H2AC20, DOK4, FGF5, CENPH, PYGB, CKS2, HGS, PSMC3IP, LAYN, CENPO, NACC1, EIF5A, MGST3, GPR137B, RPL22L1, TMEM54, LRRC49, CLTC, TMEM14A, HERC3, SNRPA1, SPC24, CDKN3, H4C9, CRIM1, GJC1, MYO19, ENO1, ST3GAL1, RNF24, DLG5, AOX1, MED22, SRSF7, ZWILCH, ZFP36, RGMB, PLD2, CD320, C11orf91, CHEK1, PEX11B, NUP43, MT1G, H2BC12L, LIG1, HAUS8, STXBP1, TPRA1, BIRC5, SLC35E1, MTHFD1L, TPBG, TSPAN4, POC1A, GINS4, CHAC1, SMARCD1, CENPW, H2BC12, SLC6A9, MMUT, TBC1D2, RAB5C, KIF15, ASNS, SMARCD2, KIRREL3, RUMY4, FAR2, APOBEC3B, CEP15, KCNK2, SERPINB8, ADISSP, FEZ2, NADK, POGK, CCBE1, SOAT1, DPAGT1, WDFY1, SYPL1, LRRC8C, PXK, NUP188, FGF2, H2AC21, UBE4B, MEPCE, SERTAD2, MCM3, IQGAP3, SLC3A2, RPA1, DOLPP1, LDHA, QSOX1, DLGAP5, SNX9, RBPMS, DHX40, MARCHF4, UTRN, NDC1, BID, PKD2, TNFSF12, H2AC11, CAVIN1, FANCD2, FANCA, CNIH4, DEGS1, XPO6, TALDO1, UTP18, NUDT5, SLC25A24, ZDHHC20, NMT2, POLE, GTF2E2, FZD6, SLC9B2, CYTH2, KRTAP2-3, NUCB1, RUMY2, TUBGCP3, NUP205, TMEM147, ROCK1, TNFRSF11B, ARL6IP6, FBXL20, NAE1, CDCA3, ATP13A3, PLCD1, NDC80, KIF22, BUB1, TCHP, TAF2, CDCA2, NSD2, HDAC7, DPM2, DENND5A, SOCS5, CHMP7, LASP1, VPS35L, DENND3, CLSPN, TRAM2, RMI2, PRKCA, GABPB1, AMD1, GAS2L3, TXNRD1, CMKLR2, SDCBP, SUZ12, SLC8A1, SRXN1, THAP10, ANXA7, NAGA, TMEM128, CEP135, CNRIP1, RCAN1, ZBTB7A, CAV2, KDSR, SLC36A4, SELENOS, KIF18B, CHTF8, PDLIM1, NCAPG, SDC3, NAALADL1, ABCC3, SPA17, PLPP3, CCDC74A, ATP8B2, TMCO4, ID1, CLCF1, DARS2, ANKRD28, ARPC3, BCL9L, MT4, SLC30A1, PKIG, CISD2, SUV39H1, H3C1, PGM2, CERS2, SLC7A11, HYLS1, SPOCD1, NMRAL1, CLIP1, TRIM21, NF2, TAPBP, GNA12, FAM180A, TMEM50A, SEC16A, NUP107, DNM1L, CCNE2, MAD2L1, SGPP1, FADD, CD44, HEBP2, ADAMTS1, VRK1, ACOT7, ACTL6A, FLI1, DNPH1, RTN3, FIRRM, HLA-DPB1, IKBKG, C1QTNF1, MCMBP, MT2A, H2BC13, TYMS, KCNMA1, ENPP2, KLF10, HASPIN, CDC6, SNAPC1, MBNL1, PTER, RRM2, CABCOCO1, CSE1L, SMS, FAM111A, ARL13B, TMEM47, SMIM14, NR1D2, ACTB, NEMP1, SFXN3, HDGF, COMMD7, CTSB, IGF1R, WFS1, ARPC1A, FBXO43, MIS18BP1, RRAS, RANGAP1, PLK4, NDRG1, EMD, HMBS, PRKD2, DCLRE1C, LRRCC1, ATAD3A, U2AF2, GSTCD, HAUS6, CYBC1, GLA, SLC25A40, COMMD4, TMEM222, TRAIP, ABCC1, IQGAP1, H2BC14, CEP41, SLC17A9, ZDHHC13, DOK1, RPS6KA4, DLC1, H1-2, TAOK3, IL1R1, RBL1, UBE2Z, IL6, ERO1A, PEMT, PSG4, FCHSD2, DZIP1L, MRE11, TOP2A, USP33, SLC16A7, SERPINE1, HMGB1, TK2, SLC75A1, NR1H2, ELK3, CITED2, PARN, MOCOS, MTMR2, SYNJ2, ATP9A, HDAC1, CENPN, FANCI, METAP1, ARPC1B, ARHGEF5, OSMR, H2BC3, ZFAND2A, MRPL11, ATP13A1, H4C12, ECI2, DGKA, HDAC5, RPL39L, ANPEP, SGTB, DCTPP1, KRTAP1-5, CAPZA1, PARP3, ACP2, CEP55, OIP5, ARHGAP11B, SACM1L, MT1X, EIF6, H3C11, TCFL5, PALM2AKAP2, FBXO8, RACGAP1, UBASH3B, STC1, LTBP2, SHMT2, KCTD9, LMNB1, RAPGEF2, DTYMK, CYB5R3, PDIA4, XRCC2, NR4A3, GPATCH8, POLR1F, ANLN, NCEH1, METTL4, CYTH3, MEAK7, UBE2S, TMEM87B, MYBL2, RALB, ZYX, SRSF3, PLAUR, PBK, CEP89, TMEM243, SAMD9, LRP10, LPXN, PHLDA2, MCM5, COTL1, TMEM109, STC2, SEPHS1, GLUD1, PRKD1, LMF2, IAH1, CCNA2, KRTAP2-2, YWHAQ, MALT1, SASS6, PLBD2, CHCHD4, CIP2A, STAMBPL1, EPS8, MN1, EVA1A, SLC12A6, CPTP, ITGA2, CKS1B, GALNT10, TBCB, DAZAP2, PXDC1, TTPAL, RPS6KA2, SMAD6, VANGL1, REEP4, EAPP, PIGG, MRPL42, TMEM115, CHID1, CCNK, MGAT4B, STAT6, ATP11C, CENPF, HMGA1, XYLT1, CUL4A, ANGPTL4, KIF14, PNP, POT1, EGFR, BZW1, ESD, MSH6, FAM167A, LPGAT1, GPR176, TMEM204, WIPI2, CLCC1, PATJ, CARM1, PRR11, RUMY3, RUSF1, SLC39A6, PCK2, MIDN, HPRT1, MED23, PNPLA6, DDX59, NCAPH, CHRFAM7A, MEA1, RRM1, CTDSP2, SMC2, KIF11, ORC6, UGDH, CRLF3, RDX, SACK1D, SNAPC2, DCK, NT5E, RHOB, MYO6, FLNB, KCNQ5, GBE1, DPY19L1, TXNDC5, MDC1, BROX, PAQR3, NELFCD, ANXA5, VPS26A, CCNF, JADE2, SRI, BUB3, BRCA2, ALG1L2, SEC14L2, BMAL2, RNF149, CENPA, OCRL, MACROH2A1, PCNA, HS6ST1, FSCN1, STIL, DCTN3, KLF7, GNB2, PIMREG, BRIP1, SMAD9, CDCA5, DAB2, SPC25, FAF2, SMAGP, SZRD1, AP1S3, PTPN14, EDEM1, G2E3, PAICS, MT1F, RFC4, DDX46, PRPF4, AK5, EMP1, ERF, PHF19, CDK7, DUSP14, CKAP2L, RFC5, PUS7, KNL1, ARL6IP4, ERI1, DIAPH1, FBXO21, CILK1, APPL2, NCAPG2, CENPU, MXD3, KATNIP, NUP35, VEGFC, STOM, FKBP5, H3C15, PTPN13, H4C4, FANCG, RANBP3, HEG1, TOMM34, GRWD1, NHERF2, TMEM245, H3C10, TEX30, LGALS1, DCAF16, DHX33, BTD, TAX1BP3, CCNB2, GREM1, SOCS2, DNAJC9, S100A6, HMGXB4, CHAF1B, HMG20B, IL17RA, RFC2, DLX2, PARPBP, CDC25C, DOCK2, RUMY1, GAD1, RBMS3, ACD, SH3BP4, ARHGAP19, CMIP, ITPRIP, TRIM4, SUMF2, DPYSL2, SNRPB, CCN1, ZMIZ1, BST1, CENATAC, CIB1, MXRA8, TCP11L1, GNA11, MBOAT7, DDAH1, GNB1, H4C3, TFPI2, SRSF1, ZFAND1, FBXL3, CCND1, FBXO5, SNX5, KLF9, NUSAP1, NFS1, SYAP1, GINS3, PPP2R5D, NUF2, APMAP, MCFD2, PAM, PLAT, PLEC
Column: 18_2022_4264_MOESM6_ESM.xlsx-Commonly_Downregulated-Supplemental_Table_S7_related_to_Figure_3A_Expression_values_of_the_commonyl_up-_and_downregulated_target_genes_in_all_three_cell_types
Caption: Supplementary file6 (XLSX 247 KB)

Genes (1345): GLA, MTDH, SZRD1, CERS2, POT1, GLUD2, PRPF4, CEP20, H2BC9, VPS4A, KRAS, RPS6KA2, GADD45B, ALCAM, NIPSNAP1, ORMDL2, SMC4, PDE8A, EPS8, CEP15, HDAC5, SRSF7, CLCF1, GINS3, IFT57, ARPC5, GTF2E2, ARHGAP21, TRIP13, ENG, PDIA4, CCDC74A, CHAF1B, ZWILCH, ECE1, SLC7A1, NR1D2, NHEJ1, H2BC11, PLD2, SOCS5, MT4, KIF18B, QSOX1, IAH1, MTMR6, CAPN5, UGGT1, NECTIN3, H4C11, XRCC3, PHGDH, PLK4, VPS13A, CHAF1A, SMPD4, MTHFD1L, MGLL, PFN1, AIDA, TM9SF1, HMGA2, KXD1, MICAL2, DOCK5, SOAT1, NGF, SMC1A, PDCL, WIPI2, CTSB, SLC25A1, NLRP1, METTL4, MCM4, SFXN3, TRIM21, MIS18A, TNFSF12, CARS1, NHERF2, RELL2, APOBEC3B, CAV2, LPCAT1, DDIAS, IRAK4, FANCD2, GALNT10, CCL28, TOP2A, HERC3, PROCR, TTC31, TMEM18, SMIM10, ID3, CILK1, SLC25A24, MANBAL, KLF6, ARL13B, SERTAD2, ADSS2, SAP130, ERCC6L, MIDN, CYP20A1, TBPL1, DUT, TRMU, MTX1, NIPAL3, SH3BGRL3, TMEM245, CARM1, NUP50, PRXL2C, KATNIP, MAGOH, FIRRM, MTMR2, ATAD5, PEX11B, PARVB, PMM1, ME2, KLF11, SMURF1, IFI16, TPGS2, CCDC77, AGPAT2, OIP5, CIART, MBD2, NUDCD3, SASS6, MYO6, CYB5R3, DDAH1, SHMT2, LPXN, LGALS8, HMMR, WDR11, NIBAN1, POLQ, APBB1, SMS, NR3C1, UBR5, KIFC1, SMAP2, DRAP1, MT1M, H3C15, CDCA7L, MYBL2, FMN1, GMNN, YIPF5, SUMF2, H3C10, MKI67, MINK1, CASP2, C11orf91, CCNA2, HAUS8, PRKCA, PAMR1, CYBC1, ROCK1, ITPR3, LRP10, DCAF16, HACE1, PNPLA6, LTO1, RUMY3, LIX1L, MCM5, ZFPL1, ASPM, ANLN, ERLIN1, SLC12A6, GCNT1, MCM3, MED23, LAYN, CHID1, ITPRIP, H2AC14, DLC1, TNFRSF11B, CENATAC, RUMY2, FANCI, AURKB, CD151, CDIPT, PALM2AKAP2, H1-4, SLC37A4, ECT2, GNPDA2, KRTAP2-2, SRPK1, AP1S1, TMEM43, PSRC1, GRWD1, CCDC82, MMS22L, DIAPH3, EXT2, PHACTR2, MYOF, HELLS, NDC1, MANSC1, THAP10, RANBP3, ATP8B2, GBA1, KRT7, PRKAA1, BCAP29, RIPK1, TBCB, DIAPH1, MT1A, DGKA, STING1, GAD1, AGTRAP, BLM, HEG1, ATAD3A, PRKDC, RMI2, C2CD5, FOXM1, SMARCD1, TSPO, GBE1, NFIL3, TPRA1, LASP1, MYC, DOK4, HDAC7, S100A6, STAT6, CEP55, BCAR3, ABI1, SPEF2, HTR1F, PCK2, NIBAN2, RBMS3, CDC20, TMEM185B, PKD2, PPP4C, ENO1, TTC39C, NQO1, ARMC1, GNA12, DFFA, ARHGEF5, EGFR, HMGN2, ARL6IP4, NR2C2AP, RUMY1, DCK, ADISSP, SNAPC2, STC2, MYO9B, ATP13A1, LMNB1, KIF2C, SDCBP, RPA1, VRK3, SLC39A3, MALT1, NFS1, PATJ, PRIM1, KNTC1, CCNB1, YPEL3, FOSL1, APPL2, NUF2, TVP23B, WDSUB1, SGTB, PSIP1, NCAPH, MYO1C, UBE2S, BNIP3L, ERGIC1, MDC1, H2AC12, SGO2, SLC67A1, SCRN1, MYO19, ECI2, POLR1H, TMEM54, PPT1, NUDT21, ANKLE2, FBXO21, GPAM, TFDP1, TRAPPC4, NFASC, CLTC, HMBS, CENPQ, CENPA, PARPBP, STOM, CSTB, KIF3C, GNB4, MSN, MCFD2, TYMS, ANAPC1, ITPK1, NCAPG, GTSE1, TMOD3, CDK1, RAD51, FAM110A, TBL1X, CLSPN, SLC8A1, AK5, RBM42, CORO1B, RAB35, UBASH3B, HAS2, EPG5, RPS6KA4, MYD88, PCNA, NELFB, ERO1A, DBF4B, HDGF, MCMBP, ARHGAP31, CEP152, ERI1, YAP1, CEP135, THOC5, DENND5A, WFS1, NPR3, RCAN1, HGS, EXOSC9, ANP32B, ZYX, SRSF1, SSRP1, PXDC1, ANGPTL4, SLC6A9, SERPINE1, ATP11C, MZT2B, FANCB, IGF1R, SKA3, H4C1, BST1, BCL10, BUB3, SRC, SURF4, PLAUR, BUB1, PBK, TCF19, CTBP2, CPM, TSPAN4, H2BC12L, PTMA, UNC93B1, NFIC, HMGXB4, HPS4, H2BC18, TCF20, CKAP2, NSD2, NADK, BMAL2, NEIL3, DHX40, EMP3, TFPI2, ADCY9, DTD1, KIF18A, ABCC1, RUSF1, ZWINT, PYCARD, CBR1, BID, PRKD2, C11orf68, H2BC14, SBF2, HMGB2, CRLF3, TXN, GNA11, CEPT1, METRNL, VKORC1L1, FAM91A1, CEP89, TXNDC5, LTBP2, TMEM222, TCP11L1, DUSP14, SPCS2, RARG, FBXO33, SPA17, NUP37, EIF3B, RAB34, SMIM14, VOPP1, SNX12, SRD5A1, BORA, FGF5, SYNJ2, DTYMK, PRRX2, UGGT2, MT1H, MASTL, WDR48, CSE1L, CD320, CDC25C, KHDC1, PUS7, ZNF502, ACTL6A, GLUD1, FAM111B, FAR2, CCNK, TAF2, SNX5, LARP4B, MET, NUP35, DTL, TWF1, SRSF9, SWAP70, TNFRSF1A, NDOR1, ZBTB21, ELK3, SP100, CITED2, H2AC13, CYTH3, RFWD3, GNG12, LGALS1, CENPF, CCNF, NCAPG2, DCBLD2, DGUOK, ADAMTS1, ELL2, RETREG2, IL1R1, HMGA1, MBNL1, DNM1L, CAVIN1, KRT34, CCBE1, DCTN3, CIP2A, PLPP4, GGH, PHF11, SMAGP, AFG2A, SESTD1, MN1, OCRL, MYOCD, SLC35C1, NMRAL1, ANKRD28, KAT6B, MBOAT7, MCM2, CKS2, SHCBP1, ME1, SLC75A1, DLX2, TMCO4, SNAI1, DDHD2, ATL3, PIK3C2A, SLC3A2, ATP13A3, UTP18, MED22, MAPK3, SLC20A1, APOBEC3G, PLBD2, XRCC2, U2AF2, NRM, CTSL, PLEC, CENPW, NDRG1, MEPCE, DCAF4, PRR16, ZFP36, UBE2Z, TGOLN2, DDX59, ARHGEF26, MGAT4B, MNS1, SNRPB, ATR, RAD51AP1, GPR137B, NAALADL1, DNMT1, CORO1C, GPCPD1, POC1A, IKBIP, APLP2, DDR2, FH, TCIRG1, CAV1, MPV17, CRIM1, PHIP, CDCA3, SLC7A5, YWHAB, TTK, CAMKK2, MXD3, NT5E, VPS35L, LRRC8C, CLIC1, CDC42EP4, PRR11, SEC14L2, SHISA5, SNX6, SEH1L, STPG1, H2AC11, NUCB1, RASA3, ATP9A, STC1, NPTN, SLC30A1, ALG1L2, SQOR, RBM3, FXYD5, MYBL1, MAGI1, EIF5A, RAP1A, RNF149, SMAD6, LIG1, EXOSC8, ARHGDIA, KIF20B, PXK, KCNAB2, PAICS, SMAD7, SYDE1, ADAMTS6, MOCOS, DCLRE1C, UBE4B, IFRD1, TIPARP, DPM2, GNPNAT1, IFT25, SIN3A, DNAJC1, TMSB10, DDX39A, PARN, TALDO1, MT1F, GLIPR1, EAPP, DCTD, TRIM4, TMEM204, RNF26, RFX8, PTTG1, RAB5C, DAZAP2, EVA1A, TIMELESS, H1-5, H2AC20, PSMC3IP, MASP1, CAST, CPT1A, DHX15, ARHGEF35, NUSAP1, DENND3, STAMBPL1, PRPS2, FKBP2, SEC22C, BCL9L, GNB2, VANGL1, NRSN2, MT1X, ERCC2, DKK1, CKAP2L, NABP1, ASL, PLAT, MSH6, DUSP1, AIP, EXO1, FKBP5, EIF6, MCM7, PRTFDC1, CCDC18, USP33, LRRC8D, RAD54L, IGFBP6, CHAC1, KNL1, ARCN1, PLCD1, MAD2L2, TPBG, BRIP1, ELN, TMEM243, CEBPB, HIPK2, SNAPC1, RRM1, CNRIP1, MGST3, KIF14, RGMB, POP1, PRKD1, MEA1, CALM2, SCFD2, YWHAQ, ACAN, IER2, ABCC3, DPAGT1, RP2, KLF9, RAB8A, DNAJC9, TMEM115, NF2, TTPAL, SMARCD2, RNPEP, DLG5, FBXL3, GINM1, SNRPA, SYAP1, IQGAP1, RFC3, IL7R, PDK4, ZDHHC13, SUZ12, PAK4, ANXA7, IL17RA, EMP1, APOBEC3D, RFC4, CTSZ, CDH6, CENPI, SLC35F2, ADAM9, DHX33, TFRC, CEMIP, STXBP1, ASF1B, PSMG2, S100A4, SLC16A7, SGSH, MAPK8, LRRC40, MOB3A, CHMP7, ADM, ARPC1A, CIB1, H3C8, HSD17B11, SQSTM1, TRIP10, HMG20B, NUP107, SLC36A4, KRTAP2-1, H3C11, RUMY4, TNFRSF12A, MRPL11, SPDL1, DNPEP, ATAD2, CCND1, MICB, TMEM47, EXT1, SUV39H1, LRRCC1, GALNT2, TOE1, MIS18BP1, FUCA2, ACD, FAM76B, RFC5, TTLL12, ACP2, DOCK2, FANCA, H2AX, NUP205, LTBR, SPRYD3, AMD1, RDX, ZGRF1, TKT, CD109, AP2A1, UTRN, GRAMD1C, KLF7, ESCO2, BRCA1, ETS1, RBL1, DOT1L, MAP3K3, STK17A, TAPBP, FAM167A, CLCC1, SYT11, RAB13, PSG5, CDCA5, TRPC4, TAF1B, KCNMA1, FHL2, GINS4, FIGNL1, VIM, PGAP4, AOX1, CMKLR2, DBF4, MT1E, HEATR6, SSH1, PCID2, KDSR, SH3BP4, WDR1, CENPU, RPP21, PEMT, POLE, SMURF2, RAB11B, DARS2, GNB1, UGDH, PSG7, SACM1L, MXRA8, GAK, SDC3, TUBB, PARP3, GPR176, UBE2C, CPAP, NAGA, RAB3B, KCNK2, H2AC4, SERINC3, CHD1L, GAS2L3, PSMB3, SNX9, VRK2, SACK1D, CENPM, SLC7A11, ZW10, CAD, DLGAP5, XYLT1, RPL39L, ATP8B1, ARL6IP6, CYP1B1, PPP2R5D, BZW1, HDAC1, PLK1, CABCOCO1, H2AC8, EDEM1, MAP2K3, WDR54, NR4A3, CKAP4, MRPL42, PPP1R11, ATP2B4, TPX2, LRRC49, CHTF8, KCNQ5, SELENOS, KRTAP1-5, TGFBI, TRAIP, ADAM15, RFC2, TMEM87B, ESD, CYTH2, HSD3B7, ORC6, CLN6, TACC3, FAIM, KRTAP2-3, NUP88, KIF20A, EMD, WDHD1, CBR3, H2AC21, NR1H2, H3C7, RB1, ID2, PIGG, SLC35E1, NME4, ANKRD29, FLNA, CENPE, LMNA, MRE11, TK2, TMEM50A, AXL, LMF2, CTCFL, CUL4B, PERP, CTDSP2, FITM2, CMIP, ENPP2, RPL22L1, G6PD, DLST, TRAM2, RHBDL2, H2BC13, DPY19L1, SKA1, SEPHS1, PSG4, FBXO5, FAF1, NCAPD2, GPATCH8, HROB, CDK7, SLC1A1, TJP1, ZCCHC17, RMI1, UHRF1, FKTN, H4C12, CHRFAM7A, DNPH1, ORC1, TMEM147, PYGB, PIGB, CPTP, CD44, CAP1, GNAI2, SNRPG, TM4SF1, ANXA5, STIL, KCTD3, ERP29, RDH13, BTBD2, DPYSL2, PDLIM1, REEP4, ARHGAP11B, HP1BP3, MYDGF, GNB5, GREM2, URGCP, SPTLC2, WDFY1, NAE1, LRRC59, NABP2, BRCA2, ATF6B, SYPL1, H2BC3, SLC38A2, HJURP, CNIH4, STAG1, VEGFC, PIMREG, ACOT7, AHNAK, ERF, H4C13, S1PR1, CASP4, SRGN, ACTB, PHLDA2, H2AZ1, BTD, SERPINB8, SGO1, H3C1, CMTM6, CARNMT1, AP1M1, RAPGEF2, NDRG3, DEPDC1, HASPIN, PTGER2, RANGAP1, H1-2, ALDH2, C1QTNF1, YWHAH, HMGB1, KIF11, MAD2L1, SGPP1, CENPN, SAAL1, NAAA, FOXJ2, KIF15, CDC6, MEAK7, SRXN1, MACROH2A1, COQ2, TRIM59, JADE2, MANEA, ARPC1B, METTL26, TYRO3, PDK1, WASHC5, FBXL20, PNP, HK2, WDR76, SOCS2, RHOC, PAM, NLN, RBPMS, FCHSD2, CUL4A, HEBP2, RHOG, PTPN13, SMAD9, GSTO2, MTHFD2, DSN1, RELA, MT1G, SUCLG2, H4C4, PTMS, TCFL5, DCLRE1B, COTL1, FSCN1, TCHP, VASN, TUBGCP3, CBX6, MLKL, PHLPP1, KIF4A, RNF24, SLC35D2, IGFBP4, ACER3, CHRAC1, HMOX1, ANPEP, CISD2, TAOK3, ZMIZ1, PGM2, RACGAP1, ASNS, UAP1, ERH, TMEM109, HPRT1, TLE5, RNASEH2A, RRM2, KRABD1, UTP25, SMC2, FAM20C, GREM1, FEZ2, EIF3I, PHF13, PANK2, ADGRL4, SMC3, MCM6, BEND7, H4C2, FZD6, FEN1, DDX46, DAB2, GABPB1, NUDT5, CCNB2, HYLS1, ARID5B, CCN1, ZNF217, APMAP, SH2D4A, NECAP2, H3C2, CENPB, NASP, CENPH, TK1, FEZ1, FAF2, TRIB3, NEK2, HLA-DPB1, TAX1BP3, CHCHD4, H3C3, CLIP1, NUP188, GNG11, SNRPF, SLC9A5, PLCXD1, TMEM14A, CDCA2, MFSD1, ZFAND1, CDK2, BUB1B, DZIP1L, SEC16A, MT2A, BIRC5, VPS26A, SLC9D1, PTER, ITGA2, ARPC3, PKIG, ATOH8, PLPP3, TAGLN2, HIP1, FAM111A, LDHA, MRM2, TPCN2, NDC80, CERK, FBXO43, RRAS, H2BC12, HAUS6, TMEM39B, IQGAP3, LY6K, FGF2, SLC39A6, METTL9, KLF10, MEIS3, VEGFA, ST3GAL1, NMT2, ATIC, SLC25A40, SNX14, RHOB, IKBKG, POGK, CDKN3, SNRPA1, PGAP2, MMUT, SPOCD1, PTGS1, PTPN9, H2BC17, GINS2, SLC9B2, SF3B4, CALHM2, ZBTB7A, TAF6, ARHGAP19, YIF1B, CKS1B, GINS1, FLI1, VRK1, RAD18, IKBKB, RTN3, PLP2, TEX30, SAMD9, CHEK1, TOMM34, CNTROB, AP1S3, NACC1, PAQR3, TMOD2, RALB, CAPZA1, PRC1, H4C9, CDC45, LPGAT1, ANXA1, G2E3, RCAN3, FADD, SLC25A43, DOK1, CCNE2, COMMD7, HNRNPH1, CENPK, NCEH1, UTP20, DHFR, AP2S1, DOLPP1, CENPO, CUX1, ATP10A, NEMP1, FLNB, BROX, ZNF215, DPYD, TRPV4, DCBLD1, TMEM128, MELK, KIF23, MARCHF4, SLC33A1, DOCK7, NUP155, LRRC8A, ID1, DIMT1, CLMP, SRSF3, FBL, POLR1F, CDCA8, SPC25, CYB5R2, SH3RF1, NPDC1, SPC24, KIRREL3, SAT1, CEP164, PHF19, STK35, CEP41, TBC1D2, JOSD1, NUP43, ZFAND2A, PITPNC1, METAP1, DCTPP1, FBXO8, SCG5, NELFCD, DEGS1, KIF22, H4C3, IRS2, CDKN2C, GPD2, TXNRD1, HS6ST1, PTBP2, EIF2AK4, SLC1A5, MTFR2, GSTCD, KCTD9, COMMD4, MGST1, INCENP, DBNDD2, GSTO1, PLIN2, RHNO1, IL6, PPFIBP1, XPO6, PTPN14, QTRT2, ZDHHC20, TGFB1, CPNE3, MAP1B, SRI, ARHGAP18, EBPL, SLC17A9, GJC1, FAM180A, FANCG, OSMR
Column: 18_2022_4264_MOESM6_ESM.xlsx-Commonly_Downregulated-Unnamed_4
Caption: Supplementary file6 (XLSX 247 KB)

Paper: PMC8993739 (part 2 of 3)
